Paper: PMC3309521
Source: Rummagene, which extracts columns of genes from supplementary tables. Genes are given as human symbols even where the study used another organism, and not in the table's order.

Column: tp201124a.nxml--Mouse_array_probe_ID
Caption: for neuropsychiatric disorders including schizophrenia, autism, attention deficit hyperactivity disorder (ADHD), and bipolar disorder (**Table 2**)  Covariates of Nrxn1 associated with schizophrenia in the MGS data set at P<0.001GeneEML5ATXN1CSMD1NRXN3PSD3RIMS1TRPS1JMJD1BTPST2SMARCAD1CTNND2OPCMLA2BP1ANKHD1GSK3BLPHN3DAB1TNIKNRCAMMKLN1KIRREL3NCAM2PLCB1JMYUSP34DMDRB1CC1CTTNBP2NRG3AUTS2
Genes (30): CTNND2 ATXN1 TPST2 RIMS1 MKLN1 AUTS2 NRXN3 NRG3 EML5 TNIK PSD3 DAB1 JMY USP34 TRPS1 PLCB1 RB1CC1 OPCML ANKHD1 SMARCAD1 NCAM2 ADGRL3 RBFOX1 GSK3B NRCAM DMD KDM3B CSMD1 CTTNBP2 KIRREL3

Column: tp201124x2.xls-2_Human-Unnamed_4
Caption: Click here for additional data file
Genes (758): PIGY PAK5 LSM14A PCGF1 THTPA MTURN BNIP3L RECK CACNG2 CLCN3 UTP14A C6orf62 LMBR1 NCKIPSD ZNF605 BRD4 JPH1 ZNF395 ZNF75A GRIN1 USP31 TRIP4 PNISR BCKDHA ZNF628 SOCS7 SGK1 FAM89B TOMM34 HIGD2A YY1 AREL1 CPSF2 GRB2 MAP6 APTX OGFRL1 MLIP NUCKS1 SPATS2 IL17RD CPEB4 RAD23A NDUFAF2 HSPH1 GABRA1 RSBN1 EEF1A2 TTC39C GSTM3 ZNF326 GPM6B ARRDC4 DUSP4 FLCN POGZ MRPL33 HIPK2 SERBP1 SLC7A11 STAR PRPF40A MACROD1 BTBD7 ASB1 ARHGAP32 MEX3C CBX5 TOP1 DMAC2 FOXJ3 RORB PRRC2C ZNG1A AKAP13 ACSS1 CA11 LMO4 EFCAB14 MFAP3L NRXN1 BDNF ZZZ3 PLEKHA1 LNX1 FAM53C LRRC4C MSMO1 ZNF518B CRELD2 NAA38 DNAJB12 ZFAND6 CD9 OSBPL1A TCERG1 CS AAK1 MYEF2 ALKBH8 PTPRT DCLK1 RBM15 MED13 YKT6 SYNE1 SLC7A6OS HSPA2 SH3PXD2A ZC3H12C BAIAP2 SCO2 CDK17 PPIG CPNE9 MYCBP2 NMNAT2 KIAA0232 WDR19 CASC3 SLC35A3 TRIB2 RHOU CAPRIN2 SLC6A6 VCAN ERAL1 CACNB3 DPY19L3 AGPAT4 FAM20B CNDP2 DKC1 ZNF148 WWC1 HACD2 ECPAS CRTAC1 GALNT10 ANKRD34A NRSN1 CDK11A EP400 RBM25 MAP1S PLXND1 PUS7 NAPEPLD PCM1 JUN HSPBAP1 PEAK1 ITGB1 SULF2 NRXN2 EPB41L4A BCAN LDOC1 NASP FAM161A MTERF2 CHCHD10 RAB4B SLC26A2 DYNLT1 CXXC5 XPO1 MEA1 TGFA SLC22A5 SVIP EPS15 FADS1 NFAT5 USP12 DFFB SEMA5A UNC13A LDLR GAP43 SYNGR3 AMER2 IPO8 ITPKA SPATA13 SNX27 RSF1 STYK1 GLB1L2 PACRGL HS6ST3 PDPK1 HTR2A PUM2 RBFOX2 FUT1 ADCYAP1R1 ID4 TEAD1 GARRE1 NBN GTF2F1 EPN2 GABRA3 NBPF10 CPNE5 LSG1 RIMS2 WAPL DNAJC9 STAT4 PTPRE NXPE3 TMEM132A TRIO CHD2 KCNIP4 TTC9B BACE1 MMP16 RSRP1 NOTCH2 HAS1 INA BRD2 SRP72 CCDC28A NFIC NMNAT3 TSLIG3A ZNF507 CTNND1 HMGCR GPR6 KCNK12 DCAF7 CXCL14 ADIPOR2 ZGPAT KSR2 ACD FAM241A AFDN ANKS1B CNTNAP2 FOXN2 PABPC1 OSBPL8 GALNT1 ARHGEF6 CDC14B SCD5 FAIM2 ZDHHC17 RBBP4 PCSK1N USP37 KIF5B CDH11 DEPTOR DOCK9 CHN2 WDR45B HDHD5 KCNS1 CLDN12 CSRNP3 KCNC1 PABPN1 ATG13 UBFD1 GFRA2 CUEDC2 ARHGEF7 TMEM170A RXYLT1 RBM10 RAB14 PARM1 CAP1 MAGI2 MTMR1 RBM8A TSPAN5 CACNB4 TICAM1 RYBP NTRK3 GOLGA3 U2AF1 YIF1A VPS13B SHTN1 GABRA4 ATP2C1 ZMYM2 PEX14 GIT2 HYCC1 SPACA9 MORF4L2 DOCK10 CRLS1 KLHL2 SLC11A2 HDAC4 LDLRAD3 UBE2K SOD2 BCL11B GNAS DCAF5 DPM3 RDH11 UBE2E2 ZBTB44 ELF2 PSME2 CLK1 FXR1 BBX CRACDL HDGFL3 MT-ND6 MAP7 KLHL8 SOS1 LPCAT1 ZXDC ERG28 HERC4 GPAA1 WDR43 RYR3 ZNF608 STIM2 SCD DST UBXN4 UBN1 MRPL2 QSOX2 TFDP2 SRPK2 AMY1A ENAH SRGAP2 SLC10A7 SLC17A6 TFB1M MBOAT2 TTC17 ANKRD27 ELAVL1 SLF2 CCDC59 LEMD3 ZCCHC14 NSUN4 SPRED1 BANF1 ANKRD17 THRAP3 PLXNA4 C1orf52 SORBS1 USP2 CBFB KATNB1 ICE1 CAMSAP2 LGI1 DDI2 IL1RAPL1 TJP2 TCEA2 KPNA6 ZHX1 CCPG1 IGF2R FAM107B TRIT1 CELF2 GAPVD1 RTL8C CAMKK2 CHRFAM7A NOLC1 OS9 DOC2A GSK3B NHSL1 ADCY2 H2AC6 UBTD2 NUFIP1 GABRB2 CACNA1C KLF3 EML4 SYN3 RABIF GLG1 CAP2 EIF3B MTMR3 CUX2 STX16 ASMTL TAFA5 COTL1 THY1 RORA ILKAP AURKAIP1 CLPB PPP2R2C RNF112 FARP1 PRPF39 RNF157 ITGA9 GLI3 WAC BMP7 RPN2 TANC1 SMURF2 DOCK4 PRAG1 MACROH2A1 SUSD6 PCDHA1 TIA1 OTUD4 GPD2 FGF1 USP11 UQCR11 NAV1 STK38 EDIL3 ZNF432 DCAF6 DLGAP4 ACO1 LYST PRDX6 S100PBP TCF12 SPTBN1 SPOCK1 SCAPER STOX2 UBAP2 TDG ZNF189 ZFP90 RABL6 ALDH5A1 PCDH7 ALDH3A2 ABHD14A MAPT KIF21A ORAI2 KPNB1 CEPT1 WIPI2 EPHA4 MARK3 CORT OSBPL11 TNPO1 RIN2 KHDC4 PCDH20 PALLD CPEB2 LYRM7 TMEM9B KCNA1 PSMF1 GABRB3 MAP3K9 AFTPH PDS5A VRK3 CD24 RIMKLB DPF3 TRIR INTS4 LAPTM4A HNRNPUL1 WDFY3 TIPARP ZFYVE16 ZBTB20 PGP PTPRD TRAM1 WIPF1 SH3GLB1 H2BC21 WDR5 ACOX1 TRAPPC1 SLC35F3 FLRT2 FAM219B NPRL3 RGS6 RNF182 TJP1 RASD2 NCOA5 CDC27 JAZF1 EEF1D ATP8A1 CLASP1 EPC1 UIMC1 MACF1 ADGRA3 IL6ST GABRG1 ZEB2 L1CAM C1QTNF4 CLN8 ZBTB38 ACTN1 DAGLB KLF5 SGCD SOX15 ARF3 PKIG RGS4 PEX5 DCAF1 LRRC8D ZNRF1 MED1 KMT5B TRIM2 ZNF667 RGS7BP IFI16 ADD3 THSD1 PAK2 SLC35D1 USP47 RPH3A PIN1 POU2F1 PELI1 ZRANB2 FXYD7 DNAJC5 RAB2A SYT13 MTRFR MLEC SFXN4 LMF1 CNOT7 PGM1 FZD7 CTBP1 ABHD17C RBM39 TTPAL GKAP1 FBXL14 TDRP SLC4A8 NR2F1 FXYD6 HACD3 DOCK11 APBA2 ROBO2 RNF126 H4C1 DCBLD1 KLHDC3 KIF1A PEMT ELAPOR1 SCN2A RAB8B RALBP1 GRIA1 LATS2 SQLE APBB2 GPRC5B PPP1R10 CDC42SE1 HMGN1 ZC3H13 LUC7L GALNT2 SASH1 RREB1 SPTLC1 PAFAH1B3 ABLIM1 PTAR1 XRN1 TGFB2 KCNQ4 LIMA1 PEX19 LRRFIP1 KLHDC9 CAMK2N1 ERFE CBLN4 DXO BRD1 PRKAG2 DDIT4 STRBP MGAT4B DDIT4L PFKFB3 KDM2A DSTYK CNTNAP5 SGSM1 SFPQ AVPI1 MYLIP FOXO3 PTGS1 DGKG CAMK2N2 NSUN2 ABI2 TP53INP1 HSPA4 DCTPP1 CXXC4 GLRX PSME3IP1 PICALM EPRS1 DBNDD1 ZNF532 RHOBTB2 KDM7A KIF5C CTDSP2 RND2 GPR88 LRRC4 CCP110 ZNF844 FUBP3 CACHD1 MEF2C PPHLN1 UBN2 ARHGAP35 MIEN1 PINK1 NR3C2 TMEM108 GABBR2 GGA3 NTNG1 CAMK2G NBPF12 ZC2HC1A PIKFYVE SSH1 ANKRD40 ACVR1 TXLNA GSTK1 SEMA6A TSC2 PAN3 PCSK2 CABP7 ST18 RCN3 SLC47A1 NIN HNRNPC PURA CEMIP2 CSNK1A1 FNIP2 IFNGR2 TRIM4 VARS1 TNRC6A TMEM178A MED19 PTPRJ PTPDC1 ZFC3H1 NTRK2 BRAP DDX5 GUCY1A1 PYGB ZNF664 MRAS RPS8 HNRNPK TMED4 NRSN2 PEDS1-UBE2V1 DOCK5 JCAD RBM42 PBRM1 TREX2 S100B DYRK2 LMO2 SESTD1 CNST STON2 RASAL2 SH3RF3 ASH1L KSR1 PKNOX2 VPS53 SECISBP2 SF3B1 SPMIP6 RICTOR SMARCC2 LBR GOLGA2 SLC71A2 USP22 RAB12 SMDT1 FBXO16 PLEKHA2 GRIA3 ZNF419 BTNL9 FOSL2 WDR18 C19orf12 TMEM266 KIAA0930
